Paper: PMC7594423
Gene lists read by software from the paper's tables and supplementary files (Rummagene). Names were converted to human gene symbols, whatever the organism studied; row order is not kept.

Column: 12915_2020_895_MOESM8_ESM.xlsx-Table_S2-Unnamed_1
Caption: data of TRIM25 knockdown in breast cancer cell lines (BT549 and MDA-MB-231, Additional file **8**)  Additional file 8: Table S2 TRIM25 differentially expressed genes. Differentially expressed genes identified in siTRIM25 vs siCtrl breast carcinoma cell lines. Data from Walsh et al. study [33]
Genes (1449): AARSD1 AASDH ABCA5 ABCA7 ABCB9 ABCC1 ABCC5 ABI2 ABLIM1 ABR ACAA2 ACADSB ACBD4 ACLY ACOT8 ACSL4 ACTB ACTL6A ACTR8 ACVR1 ADAM10 ADAM17 ADAM9 ADAMTS14 ADAMTS15 ADAMTS3 ADAR ADGRB2 ADGRG1 ADIPOR2 ADORA2B AEN AFAP1 AFAP1L1 AFF1 AFG1L AFG2A AFG2B AGAP6 AGBL2 AGO2 AGRN AHCTF1 AHNAK2 AIDA AJUBA AKAP13 AKIRIN1 AKR1B10 AKT1S1 ALDH1B1 ALG8 ALKBH1 ALOX12B ALS2 ALS2CL AMDHD2 AMH AMMECR1 ANGEL2 ANKH ANKMY2 ANKRD18A ANKRD52 ANKRD9 ANO10 ANO6 ANXA2 ANXA3 ANXA5 ANXA6 AP1M1 AP2A1 AP3M2 AP4E1 APAF1 APH1A APMAP APOLD1 ARHGAP11B ARHGAP18 ARHGAP19 ARHGAP31 ARHGAP35 ARHGAP42 ARHGEF28 ARHGEF3 ARL1 ARL2 ARL6IP5 ARL6IP6 ARNT ARPC1A ARPC1B ARPC2 ARPP19 ARRB1 ARRDC4 ARSB ARSI ASB13 ASNSD1 ATF7 ATG9A ATG9B ATM ATP13A2 ATP13A3 ATP1B1 ATP2A2 ATP5MJ ATP6V1A ATP6V1F ATP7B ATP8A2 ATP8B3 ATPAF1 ATRIP ATXN3 ATXN7L3 AVPI1 AZIN2 B3GALNT1 B3GALNT2 B3GNT8 B3GNT9 B4GALT3 B4GAT1 BAG3 BAHD1 BAZ2A BBIP1 BBS4 BCAT2 BCKDHB BCL9 BCO1 BEAN1 BFAR BFSP1 BHLHE40 BICD2 BIN1 BIRC2 BLCAP BLMH BLVRB BMF BMP1 BMS1 BNIP3L BRD2 BRD3 BRD8 BTBD3 BTBD6 BTBD9 BTG2 BTN3A3 BUB3 C11orf86 C15orf61 C16orf46 C17orf67 C1RL C20orf96 C21orf58 C2orf42 C2orf92 C3orf52 C6orf120 C6orf132 CA13 CA9 CABLES2 CACFD1 CACNA1G CACUL1 CALCOCO1 CALCRL CALHM2 CALM1 CALM3 CAMK1 CAPN1 CAPN10 CAPN5 CARD8 CARF CARM1 CASP7 CBFB CBL CBX2 CBX5 CCDC117 CCDC121 CCDC14 CCDC146 CCDC17 CCDC50 CCDC51 CCDC97 CCL2 CCL5 CCM2 CCN2 CCNA1 CCND1 CCNE1 CCNH CCNJL CCPG1 CD151 CD164 CD276 CD55 CDAN1 CDC23 CDC25B CDC27 CDC34 CDC40 CDCA5 CDCA7 CDIN1 CDK15 CDK2 CDK5RAP3 CDK6 CDKN1C CDKN3 CENPC CEP135 CEP152 CEP290 CEP41 CEP44 CEP78 CERK CERS5 CES2 CES4A CFAP36 CFAP46 CFB CFLAR CH25H CHD1L CHD7 CHEK2 CHERP CHFR CHIC1 CHLSN CHMP1A CHMP3 CHST3 CHTF8 CHURC1 CIC CIMAP1B CINP CISH CITED4 CLCC1 CLCN5 CLHC1 CLIC2 CLIP2 CLN8 CMKLR2 CMPK1 CMTM3 CMTM7 CMTR1 CNIH3 CNKSR2 CNN2 CNOT11 CNOT12 COA5 COL1A1 COL1A2 COL4A6 COL5A1 COL6A1 COLGALT1 COLGALT2 COPRS COQ7 CORO1C CPAP CPNE2 CPOX CPSF7 CPT1A CPT1C CPTP CRABP2 CRACDL CREB3L1 CREBRF CRKL CROT CRY1 CRY2 CSF1 CSGALNACT2 CSNK1G1 CTBP1 CTDSP2 CTF1 CTHRC1 CTNNBIP1 CUEDC1 CUL9 CUTC CUX1 CXCL10 CXCL11 CXXC5 CYB561A3 CYB5R3 CYGB CYP2D7 CYP2J2 DAG1 DBN1 DBR1 DCAF16 DCAF17 DCAF6 DCBLD2 DCK DCP2 DCTN6 DDAH1 DDR1 DDX21 DDX39B DDX42 DDX47 DENND2A DEPP1 DERL1 DFFB DGKZ DHDDS DHODH DHRS1 DHX29 DHX58 DICER1 DIP2B DIPK2A DIS3L DLL1 DMKN DNA2 DNAAF2 DNAAF9 DNAH5 DNAJA3 DNAJB11 DNAJC14 DNAJC4 DNAJC5 DNM2 DNPEP DOCK10 DOCK7 DRC4 DSC2 DSCC1 DSTN DTL DTX3L DUSP5 DVL2 DXO DYNC1LI2 DYNC2H1 DZIP1L E2F3 E4F1 EAF1 EBNA1BP2 ECE1 ECH1 ECHDC2 ECHS1 EDC3 EDNRA EEF1AKMT1 EEIG1 EEPD1 EFHD2 EFNA1 EGFR EGLN3 EGR2 EHD2 EIF4E2 EIF4EBP2 EIPR1 ELL2 ELMOD3 ELOB ELOVL7 ELP2 ELP5 EME1 ENPP1 ENPP4 ENTPD6 EOGT EPB41L2 EPB41L4B EPHA5 EPM2A EPN2 EPSTI1 ERCC3 ERLIN2 ERMARD ESRRA ESYT2 ETNK1 ETS2 EVA1A EVC EVI2B EWSR1 EXOSC2 EXOSC7 EXTL2 FADD FAM114A1 FAM117B FAM161A FAM167A FAM168A FAM169A FAM171A1 FAM171A2 FAM199X FAM216A FAM217B FAM229A FAM43A FAM78A FAM81A FANCA FANCD2 FANCI FANCL FAP FAT2 FBLIM1 FBN1 FBXL17 FBXL18 FBXL19 FBXO36 FBXO4 FBXO41 FBXO45 FBXW11 FCHO2 FDXACB1 FER1L6 FERMT2 FGFR3 FHIP2A FHL3 FHOD1 FKBP5 FLCN FLG FLRT2 FLVCR2 FMNL3 FNIP1 FOSB FOSL1 FOXP4 FOXS1 FRAS1 FRAT2 FRMD6 FSCN1 FSIP1 FUBP1 FURIN FYN FZD1 G6PD GABBR1 GABRE GALNT1 GALNT2 GALNT6 GAR1 GAREM1 GBP1 GBP4 GCHFR GCNT2 GCNT4 GFM1 GGCX GIPC1 GIT1 GJA1 GLMN GMFB GNAI2 GNB2 GNG10 GNL3 GNMT GNPTAB GOLGA5 GOLGA8B GOLT1B GORASP1 GORASP2 GPAM GPC1 GPR107 GPR137B GPX1 GRAMD1C GRK5 GSAP GSN GUK1 GXYLT1 H1-0 HAUS7 HCN3 HDAC5 HDAC9 HEG1 HELB HERC5 HERC6 HEXD HIPK1 HIPK3 HIVEP2 HLCS HMGA2 HMGN5 HNF4G HNRNPA0 HNRNPDL HOXB9 HPS5 HSBP1L1 HSD17B10 HSDL1 HSPB1 ICMT IDH1 IFI16 IFI44 IFI44L IFIH1 IFIT2 IFITM1 IFITM3 IFT74 IGF2BP3 IGF2R IGFBP6 IKBKB IL11 IL17RC IL17RD IL1R1 IL23A IL4I1 ILDR2 IMPDH1 INKA1 INO80 INPP5A INPP5D INPP5F INPP5K INSIG1 IPO7 IQCH IRF9 ITGA6 ITGB5 ITGB8 ITPKC ITPR1 ITPRIPL2 IWS1 JADE2 JAG1 JAZF1 JUP KANK1 KAT2B KAT7 KATNBL1 KCNAB3 KCNIP2 KCNS3 KCTD10 KCTD21 KDM2B KDM3A KHNYN KIAA0232 KICS2 KIF1C KIF3B KIF7 KIRREL1 KLF10 KLF13 KLHDC10 KLHDC3 KLHDC8B KLHDC9 KLHL15 KLHL23 KLHL28 KLHL4 KLHL42 KMT2C KPNA3 KREMEN1 L3MBTL1 L3MBTL3 LACC1 LAMC1 LARP7 LEF1 LEPROTL1 LFNG LIAS LIG3 LIMA1 LIMK1 LMBR1L LMCD1 LMNA LNPEP LOXL3 LPCAT2 LPGAT1 LRATD2 LRIT3 LRP2 LRP4 LRRC1 LRRC15 LRRC27 LRRC61 LRRC8A LSM5 LSM6 LTBP1 LTN1 LTO1 LUC7L LUZP1 LYPLA2 LZTS2 MAD2L1BP MAGT1 MALL MAMDC2 MAOB MAP1B MAP4K2 MAP7D3 MAPK1 MAPK12 MAPK3 MAPKAP1 MAPRE1 MATCAP2 MBD6 MBP MCFD2 MCM10 MCM3AP MECP2 MED16 MED26 MEF2A MEST METTL25B METTL4 MEX3A MEX3C MEX3D MFAP2 MFAP3 MFN2 MGAT4A MGAT4B MGRN1 MIB1 MIB2 MICU2 MIDN MIER2 MIER3 MIMS1 MINDY2 MISO1 MKNK2 MLEC MLH1 MLLT6 MMD MMGT1 MMP2 MMS19 MOB3A MOCS1 MORC4 MORN1 MOSPD1 MPHOSPH6 MPHOSPH8 MPP3 MRFAP1 MRM1 MRPL13 MRPS30 MRS2 MSANTD2 MSL1 MSN MSRA MTCL1 MTF1 MTFR1 MTFR2 MTHFSD MTMR12 MTMR6 MTMR9 MTRF1 MUS81 MX2 MYBL1 MYEF2 MYL6 MYOM3 MYSM1 MZF1 MZT1 N4BP2L2 NAA50 NACC2 NADK2 NAE1 NAGA NAPB NAPRT NARS1 NARS2 NASP NAV1 NAV2 NAXD NBPF15 NBPF9 NCEH1 NCK2 NCKAP1 NCOR2 NCSTN NDRG1 NDST1 NDUFV2 NECAP2 NECTIN1 NEDD1 NEDD4L NFAT5 NFATC2 NFATC2IP NFIA NFYC NGFR NHS NICN1 NIPSNAP2 NKX3-1 NLRC5 NME7 NOAZFP NOG NOL4L NOL9 NOX5 NPAS3 NPAT NPHP3 NPIPA1 NPR1 NPR2 NR1D2 NRAS NRBP1 NRCAM NSD3 NSMCE4A NSRP1 NT5DC2 NTNG2 NUDCD1 NUP42 NUP43 NUS1 OASL OBI1 OCIAD1 OCRL ODR4 OFD1 OGT OLFML2A OLFML3 ORAI2 ORAI3 ORC1 ORC4 ORMDL3 OSBPL2 OSBPL8 OSTM1 OTUB2 OTUD3 P3H4 P4HA2 P4HA3 PABIR2 PABIR3 PACSIN2 PAFAH1B3 PAG1 PAICS PAPLN PAPOLG PAPPA PAQR6 PAQR7 PARN PARP12 PARP14 PARP9 PASK PBX2 PCDHB14 PCDHB16 PCOLCE2 PCSK4 PCSK9 PCYOX1 PDCD2L PDE8B PDGFA PDGFRL PDLIM2 PDLIM4 PEDS1 PEG10 PEX11B PGAP6 PGM2 PHC2 PHC3 PHETA1 PHF10 PHF14 PHF6 PHKA2 PHKG2 PHLDA3 PHTF2 PHYKPL PIAS1 PID1 PIGF PIGM PIGX PIP4K2A PIP4P1 PIP5K1C PITPNM3 PKD2 PLA2G15 PLAA PLAG1 PLAGL2 PLCE1 PLEKHA1 PLEKHB2 PLEKHJ1 PLEKHO2 PLIN3 PLOD1 PLOD2 PLOD3 PLPP4 PLPP5 PLSCR1 PLSCR4 PLXND1 PM20D2 PMEPA1 PNMA2 PNMA8A PNO1 PNPLA6 PODXL POFUT1 POGZ POLD1 POLDIP3 POLG2 POLI POLQ POLR2J PPARGC1B PPAT PPDPF PPIC PPIG PPIL4 PPP1R37 PRADC1 PRAG1 PRELID2 PRICKLE2 PRKAA2 PRKACA PRKAR2A PROSER3 PRPF40B PRRT4 PRRX2 PRSS23 PSMF1 PSMG4 PTBP2 PTBP3 PTCH2 PTK2 PTPN12 PTPN14 PTPRC PTPRK PWWP2B PXDC1 PXDN PYCARD QSER1 RAB31 RAB36 RAB3D RAB5IF RABL2B RAD17 RAET1L RAI1 RAI14 RALB RALGPS2 RAMAC RAP2C RASL10B RASSF3 RASSF8 RAVER2 RB1CC1 RBBP9 RBM47 RBM48 RBMS1 RBSN RC3H2 RCAN3 RCBTB1 RCC2 RCCD1 RCOR1 RCOR2 RDH14 REEP1 REEP3 REEP5 RELCH REPIN1 REV1 RFC3 RFX5 RGS17 RGS3 RHOC RHOJ RHOU RHPN1 RICTOR RIF1 RILP RIMOC1 RIN2 RIPK4 RIT1 RMC1 RMI2 RNASEH2C RNF11 RNF114 RNF144B RNF168 RNF38 RNFT2 RORA RP2 RPA2 RPL35A RPS21 RPS6KA4 RPS6KA5 RPS6KB1 RRAGD RREB1 RRS1 RSBN1 RTF2 RTL8B RUFY2 RUFY3 RUMY2 RUNX1 S100A10 S100A4 SACK1A SAMD12 SAMD4B SAMTOR SAPCD1 SART3 SAV1 SCAMP4 SCAMP5 SCD5 SCFD1 SCG5 SCML2 SCN5A SCNN1D SDC2 SDCBP SEC23A SEC24C SEC31B SELENOT SELENOW SEPSECS SERPINF1 SERPINH1 SESTD1 SETD4 SETD6 SFR1 SFT2D3 SGCB SGMS2 SH2B1 SH2B3 SH2D5 SH3BP1 SH3KBP1 SH3YL1 SHFL SHISA4 SHROOM2 SIK1 SIK3 SIPA1 SIPA1L3 SIRT1 SIRT6 SIX2 SIX5 SKI SKP2 SLAIN2 SLC12A7 SLC16A1 SLC17A5 SLC20A1 SLC23A2 SLC25A24 SLC25A30 SLC25A32 SLC25A35 SLC25A42 SLC25A44 SLC25A5 SLC28A3 SLC2A14 SLC2A3 SLC31A1 SLC35A4 SLC35B2 SLC35F2 SLC35F3 SLC35F5 SLC39A10 SLC39A11 SLC39A13 SLC39A9 SLC46A3 SLC4A5 SLC6A6 SLC71A2 SLC9A6 SLCO4C1 SLF1 SLFN12 SMAD7 SMC6 SMIM30 SMN1 SMN2 SMOX SMPD1 SNN SNTB1 SNX1 SNX3 SNX30 SNX9 SOAT1 SOD2 SOS2 SOX9 SP100 SPAG1 SPARC SPAST SPATA24 SPATA33 SPG11 SPIN4 SPOP SPRED2 SPTLC3 SRD5A1 SREK1 SRGN SRPRA SRPX SRRM1 SRSF5 SS18 SSB SSH2 SSU72 ST3GAL3 ST3GAL5 ST6GALNAC2 ST6GALNAC6 STARD7 STAT1 STAT2 STAT5B STK11 STK4 STK40 STX12 STX1B STYK1 STYX SUFU SUMF1 SUPT20H SUPT4H1 SURF6 SUSD6 SUZ12 SYCP2 SYNGAP1 SYNM SYPL1 SZRD1 TACC2 TAF11 TAF12 TAF15 TAF4B TAF5 TAF5L TARS1 TAX1BP3 TBC1D15 TBXA2R TCF7 TCHP TCN2 TCTN3 TDP2 TEAD3 TECPR1 TECPR2 TEF TENT5A TET1 TET2 TFEB TFPI TGFBI TGFBR2 TGM1 THAP1 THRA THUMPD2 THYN1 TIA1 TIGD2 TIGD7 TIMP2 TIMP3 TINF2 TIPRL TKT TLCD3A TLCD5 TLNRD1 TLR5 TMA16 TMBIM1 TMCC1 TMED10 TMEM101 TMEM128 TMEM129 TMEM141 TMEM143 TMEM144 TMEM184B TMEM250 TMEM37 TMEM39A TMEM43 TMEM45A TMEM50B TMEM67 TMEM87B TMEM9B TMTC2 TNC TNFRSF10D TNFSF4 TNFSF9 TNIK TNRC6A TNXB TOB2 TOE1 TOR1A TOR1B TOR2A TP53INP1 TP53INP2 TP63 TPD52L1 TPM4 TPMT TPRA1 TPRG1L TPST2 TRAM1 TRANK1 TRAPPC2 TREX1 TRIB1 TRIB2 TRIM22 TRIM25 TRIM33 TRIM66 TRIM68 TRIP13 TRMT1 TRMT13 TRMT2B TRMT5 TRNT1 TSC22D3 TSPAN5 TSPAN9 TTC31 TTC32 TTC33 TTC7A TTC9C TTLL1 TTLL3 TTN TTPAL TTYH3 TUBA1A TUBE1 TUFT1 TXNDC16 TXNDC5 TXNRD1 TYRO3 TYW2 U2SURP UBAP1 UBE2B UBE2E3 UBE2G2 UBE3B UBE3C UBE3D UBR2 UBTD1 UBXN11 UGGT1 UHMK1 ULK1 ULK3 UNC50 UNC5B UNKL URI1 USB1 USP12 USP18 USP46 USP48 UST UTP14A UVSSA VAMP2 VAMP3 VAPB VAT1 VEZT VGLL4 VIM VMA21 VPS26A VPS36 VPS37B VPS54 VSIG10 VSTM4 VWA1 WASL WBP1L WBP2 WDFY1 WDFY2 WDR27 WDR37 WDR44 WDR82 WDR97 WEE1 WHAMM WIPI1 WLS WNK4 WRN WSB2 WWP1 WWP2 WWTR1 XAF1 XPC XRN1 XXYLT1 YAP1 YOD1 YWHAG YWHAZ ZBTB11 ZBTB18 ZBTB2 ZBTB33 ZBTB39 ZBTB43 ZBTB7A ZC3HAV1L ZCCHC14 ZCWPW1 ZDHHC14 ZFC3H1 ZFP41 ZFYVE21 ZKSCAN8 ZMIZ1 ZMPSTE24 ZMYM1 ZMYM2 ZNF10 ZNF114 ZNF254 ZNF319 ZNF331 ZNF33A ZNF33B ZNF385A ZNF385B ZNF460 ZNF484 ZNF516 ZNF529 ZNF573 ZNF585B ZNF587 ZNF587B ZNF589 ZNF639 ZNF655 ZNF665 ZNF692 ZNF717 ZNF772 ZNF789 ZNG1B ZNHIT3 ZRANB2 ZSCAN29 ZW10 ZXDB ZXDC ZZZ3

Column: 12915_2020_895_MOESM4_ESM.xlsx-Table_S1-Protein
Caption: and interacting proteins were identified using mass spectrometry. Previously identified CIC interactors such as 1**4**  Additional file 4: Table S1 IP-MS result. Proteins identified following CIC IP-MS in ATXN1L-KO NHA cells
Genes (308): AARS1 AASS ABCC2 ABCD3 ABCG2 ACTA2 ACTB ADD1 ADD3 AHNAK ALB ANXA1 ANXA2 AP3B1 AP3D1 ARGLU1 ATAD3B ATP5F1A ATP5IF1 ATP5PO ATXN1 AZGP1 BAG2 BCHE C1QBP C1orf35 C3 C4A CALCOCO1 CALML5 CAPZA1 CAPZA2 CAPZB CASP14 CAVIN1 CCAR2 CCDC138 CCDC186 CCN1 CCNK CCT2 CDC5L CDH3 CDK13 CDKN2A CFL1 CIC CPSF6 CPSF7 CTSD DCD DDX17 DDX41 DIAPH3 DNAH6 DNAJA1 DNAJB1 DNAJC9 DSC1 DSG1 DSP DUSP6 EBF1 EEF1A1 EEF2 EFTUD2 EIF2B3 EIF4A2 EIF4A3 ELAVL1 EWSR1 FAU FERMT3 FLG FLG2 FLNA FMN2 FOXK1 FUS FXR1 FXR2 GAPDH GART GMNN GTF2F2 H1-2 H1-4 H1-5 H2AC4 H2BC12 H3C1 H4C1 HLA-C HNRNPA1 HNRNPC HNRNPF HNRNPK HNRNPL HNRNPM HNRNPR HNRNPU HRG HRNR HSP90AB1 HSP90B1 HSPA1B HSPA5 HSPA6 HSPA8 HSPA9 HSPB1 HSPD1 IER3 IGF2BP3 ILF2 ILF3 JUP KIF20B KIF27 KPLCE KPNA2 KPNB1 LACTB LANCL3 LDHA LGALS1 LMNA LYZ MAGI1 MATR3 MB21D2 MRM3 MUCL1 MYH9 MYL12B MYL6 NAV2 NCAPG NHLRC2 NOS1AP NPM1 NUCLEOLIN NUDT21 NUP153 NUP50 PABPC1 PCMT1 PDE4C PDIA6 PGAM5 PHB2 PHKB PIP PKM PLEC PLIN4 PPFIA1 PPIA PPIB PRDX1 PRDX2 PRKDC PRP4K PRPF19 PRSS1 PRSS3 PSMB7 PTBP3 PTPRA PUF60 PYCR1 RABL6 RACK1 RAN RBBP6 RBM25 RBMX RECQL RIOX1 RP9 RPL10A RPL11 RPL12 RPL13 RPL13A RPL17 RPL18 RPL18A RPL19 RPL21 RPL22 RPL23 RPL23A RPL26 RPL27 RPL27A RPL28 RPL3 RPL30 RPL31 RPL34 RPL35 RPL35A RPL38 RPL39 RPL6 RPL7 RPL7A RPL9 RPLP0 RPLP1 RPLP2 RPN1 RPS10 RPS11 RPS12 RPS13 RPS14 RPS15 RPS15A RPS16 RPS17 RPS18 RPS19 RPS2 RPS20 RPS25 RPS27A RPS28 RPS29 RPS3 RPS3A RPS4X RPS5 RPS7 RPS8 RPS9 RRBP1 S100A7 S100A8 S100A9 SBSN SDK1 SEC16A SEC23IP SERPINB12 SERPINB3 SERPINH1 SLC25A3 SLC25A5 SLK SLTM SNRPD3 SNTB1 SNX2 SNX9 SPATA32 SPRR2G SQSTM1 SREK1IP1 SRP9 SSBP1 TBL3 TDRP TFAP2D TGM3 THAP5 TLN1 TMEM237 TMEM33 TOP1 TPI1 TPR TRIM21 TRIM25 TUBA1B TUBB TUBB4B TXN TXNDC5 UBA6 URGCP USP25 UTRN UTY VAPA VDAC2 VIM WASHC2A WASHC3 WASHC4 WASHC5 WDR11 WWP2 XRCC5 XRCC6 XRN1 YBX1 YKT6 YWHAE YWHAG YWHAQ YWHAZ ZCCHC17 ZG16B ZNF106 ZNF609 ZNF618

Column: 12915_2020_895_MOESM10_ESM.xlsx-Table_S4A-Table_S4A_-_Comparison_of_differentially_expressed_genes_TRIM25_vs_ATXN1L
Caption: (FDR < 0.05, concordant direction), 161 (131 discordant) were shared with CICKO and 122 (**10**)  Additional file 10: Table S4 TRIM25 knockdown vs CIC-ATXN1L knockout. A) Comparison of differentially expressed genes: TRIM25 knockdown vs ATXN1L knockout. B) Comparison of differentially expressed genes: TRIM25 knockdown vs CIC knockout
Genes (121): ACSL4 ACTB ADAM9 ANXA6 APH1A ARL2 ASNSD1 ATP13A2 ATP13A3 BIRC2 CALHM2 CCDC14 CCL2 CCNH CCPG1 CD151 CD164 CD55 CDC27 CDKN3 CEP152 CES2 CHMP1A CMPK1 CMTM3 CNN2 COL1A1 COL1A2 DAG1 DCBLD2 DDX21 DENND2A DNAJC4 ECE1 EHD2 ELOB FBLIM1 FRMD6 FSCN1 GMFB GNAI2 GNG10 GNL3 GOLT1B GSN GUK1 H1-0 HMGA2 HMGN5 HNRNPDL HSPB1 IFITM3 IFT74 IMPDH1 IPO7 LARP7 LIMA1 LMCD1 MAP7D3 MFAP2 MMS19 MYBL1 MYL6 MZT1 NAA50 NADK2 NAE1 NARS1 NCKAP1 NDRG1 NEDD1 NME7 NR1D2 NSRP1 NT5DC2 NUDCD1 OBI1 ODR4 ORC4 OSBPL8 P4HA2 PAFAH1B3 PCSK9 PEG10 PHTF2 PPDPF PPIG PRSS23 PTBP3 PXDN RAD17 RAI14 RASSF8 RB1CC1 RICTOR RIF1 RPS6KB1 SCFD1 SMC6 SPARC SREK1 SRPX SRSF5 SSB ST3GAL3 SUZ12 TARS1 TBC1D15 TRAM1 TRNT1 TXNRD1 U2SURP USB1 VPS26A VPS36 WLS ZBTB33 ZNF33A ZNF33B ZRANB2 ZZZ3

Column: 12915_2020_895_MOESM10_ESM.xlsx-Table_S4B-Table_S4B_-_Comparison_of_differentially_expressed_genes_TRIM25_vs_CIC
Genes (158): ACLY ACSL4 ACTB ADAM9 ADAR ADGRG1 AGRN ALDH1B1 AP2A1 APH1A ARHGAP18 ARL2 ASNSD1 ATP13A2 ATP13A3 ATXN3 BBIP1 BIRC2 BMF CALM3 CAPN1 CCDC14 CCL2 CCM2 CCN2 CCNH CCPG1 CD151 CD164 CDC25B CEP152 CES2 CHLSN CMPK1 CNN2 COL1A1 COL1A2 COL5A1 CPAP CRABP2 CTNNBIP1 DAG1 DCBLD2 DDX21 DENND2A DNAJB11 DNAJC4 DOCK10 DYNC1LI2 ECE1 ECHDC2 ELOB FAM161A FANCL FHL3 FSCN1 GALNT1 GALNT2 GIPC1 GMFB GNAI2 GNB2 GNG10 GNL3 GOLT1B GPX1 GSN GUK1 H1-0 HEG1 HMGN5 HNRNPDL HSPB1 IFI16 IFITM3 IFT74 IL11 IPO7 KLHL4 LARP7 LIMA1 LMNA LOXL3 MCFD2 MFAP2 MSN MYBL1 MYL6 NAA50 NAE1 NARS1 NASP NCKAP1 NCSTN NDRG1 NECAP2 NEDD1 NR1D2 NSRP1 NT5DC2 OGT OSBPL8 PABIR2 PAFAH1B3 PCSK9 PEG10 PHC2 PHF6 PLIN3 PLOD2 PNPLA6 PPDPF PPIG PRKACA PRSS23 PTBP2 PTBP3 PXDN RAD17 RB1CC1 RC3H2 RHOC RICTOR RIF1 RPS6KB1 SCFD1 SDCBP SERPINH1 SHISA4 SLC6A6 SMC6 SPARC SREK1 SRPRA SRSF5 SS18 SSB TARS1 TAX1BP3 TBC1D15 TFPI TIA1 TNIK TPM4 TPST2 TTYH3 TUBA1A TUFT1 TXNRD1 U2SURP VPS26A VPS36 WDFY1 ZNF331 ZNF33A ZNF33B ZNF655 ZRANB2

Column: 12915_2020_895_MOESM13_ESM.xlsx-Table_S6B-Table_S6B_-_Differentially_Expressed_genes_shared_between_BRCA_TRIM25_amp_and_Type_II_LGG_CIC_Del
Caption: genes identified in the TRIM25 knockdown cell lines (FDR < 0.05, concordant direction), 161 (**13**)  Additional file 13: Table S6 BRCA TRIM25 differential expression analyses. A) Differentially Expressed genes comparing BRCA samples with TRIM25 amplification and BRCA samples with copy number neutral TRIM25. B) Differentially Expressed genes shared between BRCA TRIM25 amp and Type II LGG CIC Del. C) Differentially Expressed genes shared between BRCA TRIM25 amp and PRAD CIC Del. D) Differentially Expressed genes shared between BRCA TRIM25 amp and STAD CIC Del
Genes (338): ABCC6 ADAD2 ALX4 ARHGAP11A ARHGAP11B ASAH1 ASF1B ASPM ATAD2 ATAD5 ATP1A4 AURKA AURKB BAIAP2L2 BAIAP3 BCO2 BIRC5 BLM BRCA2 BRIP1 BUB1 BUB1B C14orf39 C18orf54 C1QL4 C1QTNF7 C6 C7 CABP7 CACNG4 CACNG6 CBX2 CBX8 CCDC146 CCDC61 CCNA2 CCNB1 CCNB2 CCNE2 CCNF CD1C CD79A CDC20 CDC25A CDC25C CDC45 CDC6 CDC7 CDCA2 CDCA3 CDCA5 CDCA8 CDHR5 CDK1 CDKN3 CDO1 CDT1 CENPA CENPE CENPF CENPI CENPK CENPN CENPO CEP152 CEP55 CFAP300 CFB CFD CFP CIP2A CKAP2L CKS2 CLSPN COIL CRB2 CX3CL1 CXCL1 CXCL2 CXCL3 CXCL6 CYP21A2 CYP2D6 CYP4F12 DDX5 DEGS2 DEPDC1 DEPDC1B DLEC1 DLGAP5 DMKN DNA2 DNMT3B DOK7 DQX1 DSCC1 DSN1 DTL E2F1 E2F7 E2F8 ECHDC2 ECT2 EDAR ELOVL6 EME1 ENPP3 ENTREP1 EPHX2 ERCC6L ESCO2 ESPL1 EXO1 FABP4 FADS2 FAM111B FANCA FANCB FANCD2 FANCI FBXO5 FCRLA FEN1 FGFR4 FMOD FOXA3 FOXM1 FOXN4 FRZB GAS2L3 GFRA2 GINS1 GINS2 GJA1 GPRIN1 GPSM2 GPT GRIK5 GTSE1 H1-2 H2AC11 H2AC17 H2AJ H2AZ1 H2BC12 H2BC15 H2BC17 H2BC21 H3C10 H3C4 H4C14 H4C5 H4C8 HEBP1 HELLS HIF3A HJURP HMGB2 HMMR HRNR HROB HSD17B1 HSPB8 IGFALS IL11RA IL12A INHBC INMT INSC INTS2 IQGAP3 ITGA2B ITIH4 JPH2 KCNJ13 KCTD14 KIF11 KIF14 KIF15 KIF18A KIF18B KIF20A KIF20B KIF23 KIF2C KIF4A KIF4B KIFC1 KNTC1 KPNA2 LCNL1 LEFTY2 LLGL2 LMNB1 LMOD1 LRRC4B LRRC59 LTF MAD2L1 MCM10 MCM2 MCM4 MED1 MELK MEOX2 MFAP4 MIA MKI67 MKX MMP23B MND1 MORN1 MPHOSPH9 MSLN MUSTN1 MYBL1 MYBL2 N4BP2L1 NCAPG NCAPG2 NCAPH NDC80 NEIL3 NEK2 NHERF1 NKAIN1 NLRP1 NME1 NOL11 NOVA1 NUF2 NUSAP1 NXNL2 OIP5 ONECUT1 PACRG PBK PGA3 PI16 PIF1 PIGW PIR PIWIL2 PKMYT1 PLCXD3 PLK1 PLK4 POLQ PPM1D PRC1 PRIM1 PRSS12 PSMD11 PSMD12 PTPRCAP PTTG1 PYROXD2 RACGAP1 RAD51 RAD51AP1 RAD54B RAD54L RBL1 RFC3 RFWD3 RPS6KB1 RRM2 RTKN2 RUMY2 RUMY4 RYR1 SACK1D SBSN SCD SCGB1D2 SCN3A SCRN2 SF3B3 SHCBP1 SHISAL2A SKA1 SKA3 SLC14A1 SLC35B1 SLITRK6 SMC4 SMOC2 SNCAIP SPAG5 SPC24 SPC25 SQLE ST6GALNAC2 STEAP4 STIL TACC3 TCF19 TDRD10 TGFBR3 TIMELESS TINAGL1 TK1 TKTL1 TLK2 TMEM47 TMEM91 TMPO TMSB15A TNXB TOP2A TP63 TPSAB1 TPX2 TRIM24 TRIM74 TRIP13 TROAP TTC29 TTK TTYH1 TUBG2 TXNRD1 TYMS UBE2C UBE2T VAT1L VWCE WDHD1 WDR27 WDR62 WDR76 WNK2 WNT4 XRCC2 ZMYND15 ZNF229 ZNF367 ZSCAN18

Column: 12915_2020_895_MOESM13_ESM.xlsx-Table_S6C-Table_S6C_-_Differentially_Expressed_genes_shared_between_BRCA_TRIM25_amp_and_PRAD_CIC_Del
Genes (286): ABCC2 ABCC8 ABO ACSL5 ACTG2 ACTN2 ADAMTS13 ADH6 AKAP19 ALDH1A2 AMIGO2 ANKK1 ANKRD13B ANKRD35 ANLN AOX1 ARC ARHGAP11A ARMH1 ASB2 ASPM ATAD5 ATP1A2 BCO2 BUB1 BUB1B C17orf58 CA14 CA4 CALML3 CASQ1 CCDC39 CCDC69 CCDC74A CCDC74B CCN5 CCN6 CCNA2 CCNE2 CD177 CD207 CDC20 CDCA2 CDCA3 CDH22 CDK1 CDKN3 CDT1 CENPA CENPE CENPF CFB CFTR CH25H CHI3L2 CHRDL2 CIMAP1C CIMIP1 CKAP2L CLCA4 CLDN10 CLDN5 CNGA1 CNIH2 CNN1 COL23A1 COL28A1 CPA1 CPT1B CRIP3 CRISP2 CSF3 CSMD3 CX3CL1 CXCL2 CYP4X1 DEPDC1B DES DGAT2 DHRS2 DIAPH3 DLX4 DMBT1 DNA2 DNAH6 DNAJB13 DNMT3B DSG3 DUSP15 EME1 ENDOU ERCC6L ERN2 F3 FADS2 FAM107A FAM170A FANCA FANCB FANK1 FBN3 FGF17 FOSL1 FOXA3 GALNT9 GDF5 GFAP GINS1 GJB6 GNMT GOLGA8A GOLGA8B GPAT2 GPR137C GPR152 GPR19 GPX3 GRB14 GRIA4 GRIK3 GRM4 GSDMB H3C14 H4C4 H4C5 HBEGF HELLS HES6 HHATL HMGB2 HMMR HOXA3 HOXA4 HPX HSPB8 IL17B IL27RA IL6 INSC IP6K3 IQUB JPH2 KCNAB3 KCNK10 KCNK3 KCNMB1 KCNS1 KIAA0319 KIF14 KIF15 KIF20A KIF23 KIFC1 KRT13 KRT14 KRT5 LBX2 LEAP2 LHFPL4 LRFN2 LRGUK LRRTM1 LRRTM4 LTF MAB21L1 MAD2L1 MAOB MAPK15 MELK MGAT3 MIA MKI67 MND1 MPPED1 MPZ MSLN MSTN MT1M MUC4 MYBPC2 MYH11 NCAPG NCAPH NECAB1 NEK10 NEK2 NGFR NHERF4 NIPAL4 NKAPL NUF2 NUSAP1 ODAD4 OLFM4 OXGR1 PACRG PBK PCP4 PDLIM4 PDZRN4 PGM5 PHLDA1 PLAAT5 PLCL1 PLIN1 PLK1 PLK4 PLP1 PNCK POF1B POLQ POU2F2 PPARGC1A PPP1R16B PPP1R1A PTGFR PTGS2 PTTG1 RAD51 RAD54B RADIL RASL11A RBM20 RDM1 RHBG RIMS3 RNF128 RNF175 RSPO3 RUMY1 RUMY2 RUMY4 RYR1 SAA1 SACK1E SCN2B SELE SEMA6D SERPINA3 SERPINB5 SEZ6L SGCA SGK2 SIGLEC16 SKA3 SLC25A27 SLC2A4 SLC46A2 SMC1B SNX32 SOCS3 SPAG5 SPAG8 SPC24 SRD5A2 STAC STC2 TCAP TENT5B TEX19 TFAP2E TGM5 TMPRSS5 TNC TNFRSF10C TNNC1 TNNI1 TNNI2 TOP2A TPX2 TSNAXIP1 TTC23L TTK TUBA3D TUBA3E UBE2S UBXN10 UCN UHRF1 ULBP1 USH2A USP6 WDR93 XIRP1 XKR4 XRCC2

Column: 12915_2020_895_MOESM13_ESM.xlsx-Table_S6D-Table_S6D_-_Differentially_Expressed_genes_shared_between_BRCA_TRIM25_amp_and_STAD_CIC_Del
Genes (666): ABCA10 ABCA6 ABCA8 ABCA9 ABHD1 ABI3BP ACAP1 ACTG2 ACTN2 ADAM33 ADAMTS1 ADAMTS10 ADAMTS8 ADCY4 ADCYAP1 ADHFE1 ADRA2B ADRB1 ADRB2 AGFG2 AGT AGTR2 AK5 AKR1C1 ALDH1A2 ALDH3A1 AMZ2 ANGPTL7 ANKRD50 APBB1 APH1B APOB AQP11 AQP6 ARC ARID5A ARRDC5 ARTN ASB2 ASPHD1 ASPNAT ASTN1 ATP1A2 ATP1B1 ATP5PD AURKA AVL9 AVPR2 AZGP1 BANK1 BCHE BHLHE22 BHLHE41 BHMT2 BIRC5 BLK BOC BTC BTNL9 C10orf105 C16orf89 C1QL4 C1QTNF4 C1QTNF7 C2CD4C C4A C7 C8G CABP4 CABP7 CACNA1H CACNA2D3 CALB2 CASC3 CASQ1 CBX2 CBX7 CBX8 CCDC146 CCDC150 CCDC33 CCDC61 CCDC69 CCDC74B CCDC88B CCKAR CCL14 CCL17 CCL19 CCL23 CCNE2 CCR9 CD177 CD19 CD1A CD1B CD1C CD1D CD1E CD207 CD22 CD300LB CD300LG CD36 CD69 CD79A CD79B CDH23 CDKN3 CDO1 CEBPD CELSR3 CFD CFHR3 CFP CH25H CHI3L2 CHL1 CHN2 CHRDL1 CHRDL2 CHRNA5 CHST8 CLCN1 CLDN5 CLEC10A CLEC17A CLEC4F CLEC4G CLEC9A CLUL1 CMA1 CMTM5 CNGA3 CNIH2 CNN1 CNR1 CNR2 COL14A1 COL17A1 COL21A1 COX7A1 CPNE5 CPXM1 CR2 CRABP1 CRHBP CRIP3 CRYAB CSDC2 CSF1 CSRNP1 CTNND2 CTSG CXCR5 CYBRD1 CYP11A1 CYP4F22 CYP4F3 DAZL DCDC1 DCDC2 DCST2 DEPDC1B DEPP1 DES DHRS1 DIPK1C DLG4 DLL3 DLX4 DMBT1 DNAH12 DNAJC5B DNASE1L3 DNMT3B DOC2A DOK7 DONSON DPEP3 DPP6 DRC11 DRP2 DSCC1 DSN1 DTHD1 DUSP15 E2F1 ECRG4 EGR1 ELANE EME1 EMILIN3 ENOX1 ENTREP2 EPHA4 ETV4 EXO1 EXTL1 FABP4 FADS1 FADS2 FAM107A FAM111B FAM151A FANCI FBLIM1 FBXO45 FCAMR FCER1A FCER2 FCRL1 FCRL2 FCRLA FDXR FER1L6 FGD3 FGD5 FGF10 FGF17 FGF2 FHL1 FMO2 FMOD FOXD4L6 FOXF1 FPR3 FREM1 FRZB FUT7 FXYD1 FXYD7 FZD9 GABRP GAPT GAS6 GDF10 GDF5 GDF9 GFRA2 GHRL GIMAP1 GINS1 GINS2 GINS3 GJB1 GLDN GLI1 GLIS1 GNAO1 GNG7 GPA33 GPAT2 GPM6A GPR132 GPR19 GPR26 GPR37 GPX3 GRB7 GREM2 GRIA1 GRIA3 GRID2 GRIK5 GRM2 GRM6 GSTM5 GZMM H2AC20 H2BC21 H3-5 H4C8 HAS1 HDC HERC5 HES6 HIF3A HLA-DQB2 HOXD3 HOXD4 HPD HROB HS6ST2 HSP90AA1 HSPB2 HSPB6 HSPB7 HSPB8 HTR2A HTR2C HTR7 IGF1 IGF2BP1 IGFBP6 IGFN1 IL11RA IL17B IL17REL IL22RA2 IL33 IL6 INA INMT INTS2 IQSEC3 IRAG2 ITGA7 ITIH4 ITIH5 JPH2 KANK3 KCNC1 KCND3 KCNE1 KCNE4 KCNG3 KCNH3 KCNMB1 KCNQ5 KCNS2 KEL KERA KIAA0319 KIAA1755 KIF17 KIF21A KIF23 KIF4B KIF6 KIRREL3 KLF17 KLHDC9 KLHL31 KLK6 KLRG2 KRT222 KRT23 KRT40 L3MBTL4 LAPTM4B LBX2 LCN10 LCN12 LCN6 LDLRAD1 LEPR LGALS12 LGALS9B LGI4 LHFPL5 LILRA1 LIN7A LIPE LMOD1 LRP8 LRRC3B LRRIQ3 LRRN4CL LTB LTBP4 LTC4S LYL1 MADCAM1 MAGEC1 MAL MAMDC2 MAOA MATK MCC MCOLN3 MDGA2 MDH1B MELK MEOX1 MEOX2 MFAP4 MGAT5B MGP MMP7 MOGAT2 MRGPRF MRPS23 MRPS7 MS4A1 MS4A7 MSI2 MT1M MUSTN1 MYBL2 MYBPC2 MYH11 MYH7B MYLK3 MYOC NAALADL1 NACA2 NALF2 NANOS3 NAT2 NCAM1 NDP NECAB1 NEFH NEFL NEFM NFIX NGFR NIBAN1 NIBAN3 NIPAL4 NIPSNAP3B NKAPL NLRP1 NLRP3 NME1 NME1-NME2 NNAT NOL11 NPAS4 NPM2 NPR1 NRCAM NRXN1 NTN4 NTNG1 NUF2 NWD1 OGDHL OGN OLFM4 OR2W3 OSBP2 P2RX5 P2RY13 PALMD PAPLN PAQR6 PDE1C PDE2A PDE4B PDE6B PDE8B PDZRN4 PEBP4 PENK PER1 PEX11G PGAP3 PGM5 PGR PHKG1 PHYHIP PI15 PI16 PIGW PIH1D2 PJVK PLA2G2A PLAC9 PLB1 PLCH2 PLCL1 PLCXD3 PLD4 PLEKHA4 PLEKHG4B PLIN4 PLP1 PM20D1 PNCK PNOC PNPLA3 POLG2 PON1 POU2F2 POU5F1B POU6F1 PPARGC1A PPM1K PPP1R14A PPP1R16B PPP1R1A PRC1 PRELP PRKG1 PRRG3 PRSS33 PRX PSMD11 PSMD3 PTCH2 PTGDS PTGFR PTH1R PTN PTPRCAP PTRH2 RAC3 RACGAP1 RAD51C RAPGEF3 RASAL3 RASGRP2 RASL11A RBL1 RBP5 RCAN1 RCVRN RERGL RFC3 RGS2 RGS7 RHBDL1 RIBC1 RIC3 RIMS1 RIMS3 RNF175 ROPN1 RRAD RRM2 RSAD2 RSPH4A RSPO1 RSPO3 RUMY1 RUMY2 RUMY4 S100Z S1PR4 SCARA5 SCD SCG2 SCN3A SCN4B SCRG1 SCUBE1 SCUBE2 SDK2 SELE SELP SEMA3G SEMA6D SERP2 SERPINA3 SERPINA9 SERPINF2 SERPINI1 SGCA SHISA3 SHISAL1 SHISAL2A SIGLEC11 SIX3 SLC10A6 SLC12A5 SLC16A11 SLC16A2 SLC25A19 SLC26A9 SLC2A4 SLC37A2 SLC4A11 SLC6A14 SMOC2 SMYD1 SNAI3 SNAP25 SNAP91 SNCAIP SNORC SORCS3 SOX15 SOX17 SPATA17 SPATA18 SPC24 SPEF1 SPIB SQLE ST8SIA6 STAR STAT5A SUSD3 SYDE2 SYN2 SYNC SYT17 TAMALIN TBC1D10C TCEAL2 TCF19 TCL1A TDRD10 TDRD9 TEKT2 TENT5B TGFBR3 THPO TIMELESS TIMP4 TLCD1 TLE6 TLR10 TLR9 TMEM100 TMEM132C TMEM156 TMEM200C TMEM213 TMEM47 TMEM91 TNC TNFRSF11B TNFRSF13B TNFRSF19 TNFSF12 TNNI1 TNNT3 TNXB TOP2A TPRG1 TPSAB1 TPSB2 TPX2 TRAF4 TREML1 TRIM24 TRIM36 TRIM72 TRIP13 TROAP TSEN54 TSLP TSPAN32 TTBK1 TTC23L TWIST2 TXLNB UBE2C UBE2NL UBE2T UCN UGT3A2 UPK3B USH2A USHBP1 VAT1L VENTX VIPR1 VIPR2 VPREB3 VWA5A VWC2 VXN WDR93 WSCD2 XKR4 XPNPEP2 YPEL2 ZBTB16 ZNF229 ZNF385B ZNF385D ZNF667
